Gene lists read by software from the paper's tables and supplementary files (Rummagene). Names were converted to human gene symbols, whatever the organism studied; row order is not kept.

Genes (9): JAK1, STING1, TP53, CASP9, TICAM1, CASP3, NFKB1, STAT1, IFIH1
Column: 41419_2022_4797_MOESM3_ESM.xlsx-Supplementary_Table_S1-Supplementary_Table_S1_Sequences_of_guide_RNAs_used_for_CRISPR_Cas9_knockout_generation
Caption: CFX96 real-time-system (Bio-Rad). Sequences of specific exon-spanning PCR primers are shown in Supplementary Table **S2**  Supplementary Tables

Genes (5): BBC3, IRF1, IFIT1, GAPDH, PMAIP1
Column: 41419_2022_4797_MOESM3_ESM.xlsx-Supplementary_Table_S2-Supplementary_Table_S2_Sequences_of_qRT-PCR_primers
Caption: CFX96 real-time-system (Bio-Rad). Sequences of specific exon-spanning PCR primers are shown in Supplementary Table **S2**  Supplementary Tables

Paper: PMC9016077
